Paper: PMC7188283
Source: Rummagene, which extracts columns of genes from supplementary tables. Genes are given as human symbols even where the study used another organism, and not in the table's order.

Column: pone.0232283.s011.docx-0-Enzyme
Caption: significant difference was seen in 68 metabolic enzymes between the CON and CANA groups (**S2 Table**)  Effects of CANA on expression level of 342 metabolic enzymes by iMPAQT assay in Hep3B cells.(DOCX)  Click here for additional data file
Genes (270): AASDHPPT, ACAA1, ACAA2, ACACA, ACADM, ACAT1, ACAT2, ACO1, ACO2, ACOT7, ACP1, ACP2, ACTBL2, ADH5, ADPGK, ADSL, ADSS2, AGK, AGL, AGPS, AHCY, AHCYL1, AK1, AK2, AK3, ALDH18A1, ALDH2, ALDH3A2, ALDH9A1, ALDOA, APIP, ASNS, ATIC, ATP5F1A, ATP5F1B, ATP5F1C, ATP5F1D, ATP5F1E, ATP5ME, ATP5MG, ATP5PD, ATP5PO, ATP6AP1, ATP6V0D1, ATP6V1A, ATP6V1B2, ATP6V1C1, ATP6V1D, ATP6V1E1, ATP6V1F, ATP6V1G1, ATP6V1H, B4GALT1, BCAT1, BDH2, BLVRA, BLVRB, BPNT1, CAT, CBS, CKB, CMAS, CMPK1, COASY, COLGALT1, COMT, COX4I1, COX7A2, COXFA4, CRYL1, CS, CTPS1, CTPS2, CYB5R3, DCK, DCXR, DERA, DHCR24, DHFR, DLD, DLST, DTYMK, DUT, ECHS1, ECI1, ECI2, ENO1, ENOPH1, EPHX2, FAH, FDFT1, FDPS, FTH1, G6PD, GALK1, GAPDH, GBA1, GFUS, GGH, GGPS1, GK, GLO1, GLUD1, GMDS, GMPPA, GMPPB, GNPDA1, GOT1, GOT2, GPD2, GPI, GPT2, GPX7, GRHPR, GYS1, HADH, HADHA, HADHB, HEXB, HK2, HMBS, HMGCL, HMGCS1, HMOX1, HMOX2, HNMT, HPRT1, HSD17B10, HSD17B12, HSD17B4, HSP90AA1, HYI, IARS1, IARS2, IDH2, IDH3A, IDH3B, IDH3G, IMPA1, INPP1, ISYNA1, ITPA, IVD, LAP3, LARS2, LDHA, LIPA, LPCAT1, LPGAT1, LSS, LYPLA1, LYPLA2, MAT2A, MAT2B, MBOAT7, MDH1, MDH2, ME1, ME2, MECR, MIF, MINPP1, MMUT, MPST, MTHFD1, NAMPT, NANS, NDUFA5, NDUFA6, NDUFA9, NDUFB10, NDUFB4, NDUFB7, NDUFS2, NDUFS7, NDUFV1, NDUFV2, NFS1, NIT2, NME1, NMNAT1, NSD2, NSDHL, NT5C2, NT5C3A, NT5E, NUDT2, NUDT5, NUDT9, OAT, PAFAH1B2, PAFAH1B3, PAICS, PANK4, PAPSS2, PCYT2, PDHA1, PFKL, PGD, PGK1, PGLS, PGM1, PGM3, PHGDH, PHPT1, PKM, PLOD1, PLOD2, PLOD3, PMM2, PNP, POLD3, POLE3, POLR1E, POLR2E, POLR2F, POLR2G, POLR2H, POLR2L, PPA1, PPA2, PPAT, PRDX6, PRIM1, PRIM2, PRPS1, PRPS2, PSAT1, PSPH, PYCR1, PYCR2, PYCR3, PYGB, PYGL, QDPR, QPRT, RDH11, RRM1, RRM2B, SCD, SCP2, SDHB, SGPL1, SHMT2, SMPD4, SMS, SOAT1, SORD, SRM, SUCLA2, SUCLG2, TALDO1, TECR, TK1, TKT, TST, TUBA1A, TUBB2A, TXNRD1, TXNRD2, UAP1L1, UGP2, UMPS, UQCRC2, UQCRFS1, UQCRQ, UXS1, VARS1, WARS1, ZCCHC10
